Paper: PMC10150769
Gene lists read by software from the paper's tables and supplementary files (Rummagene). Names were converted to human gene symbols, whatever the organism studied; row order is not kept.

Column: pgpm-16-389.nxml--Gene
Caption: and ATIC was associated with ASD and ventricular disease. MRI1 was annotated as pathogenic (**Table 5**)  Predicting Gene Disease Functional AnnotationNOTCH2ATICMRI1SLC6A13ATP13A2
Genes (5): ATP13A2 NOTCH2 ATIC SLC6A13 MRI1
